Gene lists read by software from the paper's tables and supplementary files (Rummagene). Names were converted to human gene symbols, whatever the organism studied; row order is not kept.

Genes (10): ALKBH1, NSUN2, NSUN3, NSUN4, NSUN5, NSUN6, NSUN7, TET2, TET3, YBX1
Column: fgene-13-816173.nxml--Function
Caption: “eraser” gene ALKBH1 (19.53%). The “eraser” gene TET3 had the lowest CNV frequency (2.35%) (**Table 2**)  Copy number variants (CNV) of m5C related regulators in colon adenocarcinomaWritersNSUN2NSUN3NSUN4NSUN5NSUN6NSUN7ErasersTET2TET3ALKBH1ReadersYBX1

Paper: PMC8908034
